Gene lists read by software from the paper's tables and supplementary files (Rummagene). Names were converted to human gene symbols, whatever the organism studied; row order is not kept.

Genes (6): CALM1, CALM3, IL2, PPP3CA, PPP3CB, PPP3R1
Column: WJT-10-90.nxml--Drugs
Caption: have any impact on clinical outcomes has been examined in a study conducted on 38**1**  Candidate single-nucleotide polymorphisms related to the pharmacodynamics pathways of calcineurin inhibitors with quality of evidence of existing data and level of recommendation[6]PPP3CAPPP3CBPPP3R1CALM1CALM3IL2

Paper: PMC7428791
